Source: Rummagene, which extracts columns of genes from supplementary tables. Genes are given as human symbols even where the study used another organism, and not in the table's order.

Genes (6): FKBP5 IGF1R SLC7A11 SPIDR TTC38 USP20
Column: 13059_2021_2275_MOESM2_ESM.xlsx-Table_S3-Unnamed_3; 13059_2021_2275_MOESM2_ESM.xlsx-Table_S7-Unnamed_8; 13059_2021_Article_2275.nxml--Gene
Caption: overlapping with SNPs, and probes with non-unique hybridization and extension, following recommendations described elsewhere [**2**]  Additional file 2. Supplementary tables

Genes (39): AARS2 ACOT11 ANKS1A ASCC1 BLTP3A CELSR1 CHST3 DHCR24 DRC5 EEA1 EFEMP1 FAM151A FNBP1 HADH HMCN2 ILRUN LHFPL5 MAPK13 MCM4 MICU1 MROH7 MRPL14 PAPSS1 PKDREJ PNPT1 RPL10A SCUBE3 SLC26A8 SLC7A11 SPIDR SRPK1 SYNM TAF11 TMEM63B TOR1A TOR1B TTC23 TTC38 TTC4
Column: 13059_2021_2275_MOESM2_ESM.xlsx-Table_S5-Unnamed_5; 13059_2021_2275_MOESM2_ESM.xlsx-Table_S5-Unnamed_6
Caption: overlapping with SNPs, and probes with non-unique hybridization and extension, following recommendations described elsewhere [**2**]  Additional file 2. Supplementary tables

Paper: PMC8004462
